Paper: PMC3266933
Gene lists read by software from the paper's tables and supplementary files (Rummagene). Names were converted to human gene symbols, whatever the organism studied; row order is not kept.

Column: ppat.1002484.s011.xls-Table_S7-Unnamed_9
Caption: in at least two libraries, 89.7% of which could be assigned to a miRNA (**Table S7**)  High confidence miRNA-interaction sites in CDSs. (XLS)  Click here for additional data file
Genes (2008): RNF44 DCTN2 IFNAR1 ACTR2 SLC16A3 SLFN5 PEX13 WNK1 IFI30 NFKBIZ CPNE1 VKORC1L1 MTCH2 GFPT1 SNX29 CARS1 DEK CLNS1A CCNG1 NDUFV3 AMFR DCLRE1A CYP3A7 GNB1 QKI COX11 HELZ NCOA3 CDC5L RTF2 SMAD4 TRAF5 COL16A1 TMEM167B DNAH17 DHX8 FAM135A TOM1L2 IFIT1 OSBPL9 DDX59 RAB3GAP1 MED1 ATP6V1H DOP1A HGS PRPF40A KNTC1 ARID5B TRAPPC8 PTAR1 UGP2 SLAIN1 FOXN2 HIPK2 DMD SLC15A4 MDH1 PARD3 CUL7 NBEAL2 TOPBP1 ZNF148 IRF9 ZNF43 NIPBL GSK3A MRPL51 C10orf88 BLOC1S2 ADGRV1 AFG3L2 KDM3B USP37 CLIP4 NAAA BTG2 APC NIN IPO8 AP1G1 DUSP10 PRKCI RUFY2 DCTN6 TMEM135 ZFP36L1 CD58 HBS1L CHML ZNF281 TREX1 CREB3L2 IZUMO1R ANGEL1 TRAF7 JADE1 ID3 ERGIC1 ZSWIM8 LARP1 RAB7A RAB11FIP2 MBD4 NR4A1 HRC EIF4A3 DNAJA1 BIRC3 SLC44A2 ATAD2B WAC ANAPC7 CPNE5 MTREX CBL LRCH3 TCF4 ZNF17 PSPC1 ENPP2 PLCE1 CPT2 DHRS7 LTN1 XRN1 TMTC3 FERMT3 F13A1 ANP32E NPAT CD274 PPP1CC E2F4 DUSP16 SLC25A36 OSBPL8 PDCL ATP5PB FNDC3A GTPBP4 SSH2 NRROS PCNX4 NUP210L ZNF318 HECTD1 LARP4 ZNF609 CCNI TNFRSF11A MKRN2 NETO2 TOX EPC1 ZBTB25 XRCC2 DDX50 CEP44 CYTIP TP53 AAR2 SOCS4 VEZT MCM8 RNF139 ACTR8 RRAGC GATM TMED4 FBXO6 CHD2 CLTC ZHX1 OSER1 SVOP FRS2 DNAH2 NOLC1 PHKB NKIRAS1 PIP5K1B MACIR VIRMA NR3C1 ADAR TSLIG3A ITSN2 SNW1 PSME4 GDF15 RIPOR1 SLC33A1 AP1B1 E2F7 TRAM1 MEN1 USP14 SLIT2 PDE7A ELMO1 NHLRC2 UVSSA PBRM1 PPP2R5A PRCC ALAD NCOA1 PELI1 CAPZB NAA25 AKR1A1 SOX9 SLC4A8 ABCF2 ZC3H14 CLTA ZNF638 SLC30A1 HSH2D PLAGL1 C2orf69 TMEM214 RXRA RBAK YTHDC2 AS3MT KMO MTERF3 SSR1 TENT4B NUP153 RAC2 CUL2 ZSWIM6 DAP3 CLCN3 SGPP2 DHX15 ASCC3 ARL3 CD79A HAX1 HLTF ANKRD27 ODAD2 IVD PPP2CB HMMR ZNF770 PARP9 NEB NAMPT KANSL1L TET3 ENOX1 SLC25A46 REC8 APPBP2 RELCH SEC63 BUD31 SEC24B VMP1 APOBEC3C ELOVL1 ATP6V1E1 ISL2 ZC3H7A TRAPPC4 EGF TBL1XR1 BACH1 RAD50 DPM1 BAZ1B YIPF5 MADD ABCC4 PARP12 SLIRP LDHB EEF1A1 SDHB CCNG2 TMEM177 RASGRP3 SERTAD2 S1PR1 CASC3 BRD10 TMEM106A EIF5B ERG28 CEP76 UTP23 PRDM2 UBR5 POGZ NUP88 PPP2R2D EIF2AK2 RAI1 YTHDF3 POLR2B TRIM65 CRLF3 HSDL2 RRM1 EVI5 COPB2 IP6K2 PRRC2A CD300A ARPC2 NAV2 PPAN SLC30A7 MRPS31 CGAS FEM1B ZNF761 SEC13 PSMA4 VAPA WDR76 CCL22 LPXN USP9X SLFN13 MED13 UGDH GPI PIP4K2A GNB2 NCOR2 ANKRD31 PRPF18 PLCL2 PIK3C2B C1QBP C5orf15 SKA3 ZNF160 ACTL6A SNRPA XRCC5 USP22 EVI2A H4C5 RIC1 TMEM147 HNRNPL SNRPD2 SLC4A1AP CYTH1 SAP30 ABCA1 DHX36 CDK12 EXOSC7 PLK4 PCBP2 PDZD8 NLRP7 SNRNP200 ANKRD17 VPS26C PAK2 TRIM21 EIF2S3 PALM2AKAP2 DAXX PFDN6 OAS3 ACTR10 SMCO2 HSPA4 SCAMP2 DDX6 TMEM131L PIN1 SNX25 BCLAF1 H3C3 ZBTB9 NLRC5 SLC36A4 CAMK2D MED21 TTK COP1 PLAA TRIM24 TSR1 VPS41 POLR3C RAB8A VEZF1 LSG1 DICER1 FARSB SPG11 MICB ESD ZBTB38 IFI16 SSR3 SMC2 KCTD5 RBM15B GEN1 ABHD13 TTC33 ELP2 RBM38 C6orf62 POLQ USP15 ZDBF2 NANP KANSL1 TNIP1 ANKRD13C IFI44 APH1A NUFIP2 ZNF780A TENT2 OXA1L FOXO1 TPP2 CCNA2 RBX1 DNAJC2 EIF4ENIF1 CTDP1 HIVEP1 PARP16 RAB30 RIOK2 GK3 HEG1 SLC38A9 TPR ZNF510 CYB5R1 DIAPH2 GPR174 TBC1D2B DCPS DENND11 WDR44 KDM4C STX12 SCAF4 SMTN SOCS1 STAU1 PI4KB CDKN1A MYC NARF TBC1D14 NOPCHAP1 KIAA1586 MAP1B PTCD2 COPS2 AQR ZNF414 ACTG1 MTF1 CRK GATAD2A KIF19 LAT2 ELK4 USP34 NUP98 MED18 CEP295 MCM5 ADGRA1 CPSF6 CPSF3 DOCK10 FBXW7 CNST LY86 NUP188 CCDC82 JARID2 STK24 ZNF518B NFATC3 EDRF1 ENO1 CD74 MYO9B DHTKD1 APRT IPO7 OTOG UBE2E1 PUM2 ATP6V0E1 DOK7 CLPTM1 KIF20B AURKC RPS4X PPIL4 TECPR2 CELF2 AKAP13 ATG9A SART3 RXRB PAPOLA ZNF227 PAN3 ZNFX1 GSK3B RAD21 H3C2 YWHAB SSR4 GBP2 SC5D SESN3 EAF1 PPM1G IGSF10 CDK17 FNIP2 WDR46 DRAM1 MAP3K14 AP5M1 RRP8 PTPRC COPA SRA1 TLR10 PPWD1 SLAMF1 HNRNPF APOBEC3G HNRNPDL ABCA12 FAS SCAF8 RANBP2 MTDH CCNB1 HERPUD2 KDM6A VCP DNAI3 ZNF526 PPIF SAP130 UBAP1 SMAD7 NUP54 KALRN TM6SF1 TMEM267 TRIP13 MLLT3 COPS3 UBR3 S1PR2 FOXJ3 P2RY10 HNRNPUL1 AHCYL1 ADPRM USP10 B4GALT1 CNOT2 RIF1 ALDOC JMJD6 ZCCHC9 KCTD20 TNPO3 IFIT5 KIF1C CTNNBL1 LAP3 DYNC2LI1 SMNDC1 LARP4B GPR183 NFE2L2 VPS13D VKORC1 DIS3L AKAP11 NT5DC1 RSL1D1 LRCH1 SYAP1 SRP54 CCDC47 ZC2HC1A NDFIP2 NCAPD2 STK38L C1GALT1 ZNF100 CNOT7 SQOR ARHGAP18 S100PBP THYN1 ANKRD44 SOD2 SLC75A1 LEMD3 TMPO FAM111A MYL12A ZNF91 PTPN6 SFPQ MBD6 ACTB ARPC5 UGCG NSMAF IARS1 TRIB1 BCOR IFIT3 ITGA4 LARS1 SLC6A15 EEF1E1 SUOX TRIM39 KPNA2 TLN1 PALB2 SETD1A CHD9 MAPK1IP1L ADIPOR2 TMEM138 OTULIN TET2 POLR2A TFCP2 SKIC3 PSMD14 FUCA1 PSMB2 PRKCE EZR BLTP2 MTCH1 NUDT21 UBR1 BCL2 YME1L1 CNOT8 KPNA3 CD180 SHOC2 PRRC1 EIF4G2 EXPH5 DDX17 ALDOA NBR1 SLC25A40 ARHGAP12 LACTB2 PHLDB2 LAMP3 DIMT1 MRPS30 SPAG5 CNOT1 TP53I3 STRADA NLN TANK HERC5 MAML2 SNX4 ANXA7 EHBP1 RTRAF TMEM123 CASP8 YTHDC1 SLC49A3 ILDR2 SLC61A1 NPEPPS PRRC2C GARRE1 SMARCA2 SMARCA5 LUZP1 KMT2E RBPJ PHB2 BRWD1 KIF22 SNX19 STT3A RNF41 CEP250 H1-3 MRPS22 NSD2 MTFR2 ZFAND3 BBS2 PSMB6 BKGD DMXL1 TTF2 H2BC9 MCM4 MCL1 CIPC DAZAP1 PCBP1 EXOC7 WDR81 ZNF92 PRIM1 SIN3A TAP1 HNRNPR ZNF180 IKZF3 NEK1 ADD3 CSTF2T ZNF329 ST8SIA4 HSPH1 TM9SF1 MAPK1 NOP14 TMEM69 ZMPSTE24 DNAJC1 GBF1 DCAF16 SLC38A12 SNRNP48 PKN2 NRDE2 RAPGEF2 SMARCD1 GLB1 ATP2C1 ZNF217 KRCC1 NKRF VTA1 LY75 STAM2 CARM1 SLC71A1 METTL5 PCNA FOCAD EXOC1 PANK2 SACS WAPL FNBP4 N4BP2L2 TAX1BP1 ZBTB10 RPS14 TSG101 FH ASPM BDH1 ASXL2 FOXN3 PSMB7 MOB3C GLS TASOR SERPINB9 NCKAP1 RNF113A USP7 ZNF107 ACSL4 RABEP1 LYN PANX1 NFS1 HBP1 TWF2 UEVLD CEP192 TOR1AIP1 FBXO7 ROCK2 GGA1 PHF19 SMU1 TBK1 DDX5 MARS2 ZCCHC2 SPICE1 ARAF TUBA4A SGMS1 ROCK1 WDR45B DR1 TARS1 AZI2 RFC1 GNA13 SKP1 PRKCD APOBEC3F CFAP68 PPP3R1 SEH1L EMP3 ELOF1 ACOT1 ATP2B1 UBP1 NAT10 SLA BAZ2A TMEM68 CCT4 TUBB RGS1 UTP14C MMD BTBD9 FARP1 CAPZA1 ANO10 HSP90AB1 MOB1A UBE2T ASF1A SMARCAD1 SP4 KLF7 CALHM1 ADGRG6 MYO1F CHI3L2 VRK1 ZNF567 GMPS HNRNPM BLTP1 DYRK2 FDFT1 NDST2 BPNT1 IMMT UBE2E2 ALG13 HUWE1 DNAH11 HMGCS1 ATPAF2 ZNF800 PARP14 RPL28 ATXN10 LDHA SETD2 SRRT PPARA FOXK2 SEC24A FBXW11 RAE1 CDC123 MYB EIF3E MEF2A MAP2K7 ETNK1 HTT NUP155 ISG15 BMPR2 SLAMF6 METTL4 SAAL1 ZNF507 TTLL11 PDLIM1 MEPCE ZNF805 EML4 NUF2 ELOVL5 NAT1 TAF2 NR2C2 EEA1 ZNF420 SCLT1 TSLIG3B ARMCX2 ACSM3 WDR12 UBE3A SCYL2 ARID3A PHB1 U2AF2 BUB3 PANK4 ADNP2 ZMYND8 RAB3GAP2 SLAIN2 ZMYM5 ZDHHC23 ATR NOL7 CD48 KHSRP ZNF714 RPS23 OAS2 KMT2C ROGDI SPCS1 CENPK SMG1 VPS36 QTMAN TNRC6B ZBTB1 SRGN H2BC3 PHTF2 ABCC3 TJP2 TMED2 TOB2 POU2F2 CORO1C OGDH NCF2 ZNF678 ATP6V0A1 WDHD1 XPO7 NFKBIE HMCN1 ASF1B ZEB1 SAMD9L LAPTM4A MRPS7 SLC25A3 TXNL1 REST OSGIN2 ZNF121 SLC41A2 MKI67 TUT7 ZNF366 PHF14 MREG ERGIC2 TRIP11 BMF RAVER1 STXBP3 KIF21A CDC73 ETF1 EBP IFIH1 SIPA1L1 TNFSF4 ZNF184 CD200 RHOBTB3 LIMD2 ACAP1 COA8 MX2 PCGF5 TLR6 TMEM243 PRPF4 VPS13A LCOR UBE2V2 ZNF83 PPM1A CDK13 UBR4 TYMS SOD1 COX5A PPP1R12A PSMC4 NAA15 CTPS1 MELK ELMOD2 SERINC3 DPP8 PABPC4 YWHAE MATR3 MITD1 PHAF1 GPR132 MGAT5 B4GALT6 CHPF2 TCAIM TRIO UBE2L6 PDLIM5 PLGRKT MAPK6 B2M HOMEZ SCRN3 AHR SPATA7 KIFAP3 DDX21 ATP5PO LRP8 NMD3 THUMPD3 EBNA1BP2 SLC25A28 EHMT1 QSOX1 ZBTB20 NFAT5 SMARCB1 KLHL20 MYD88 RNF10 LMBRD1 GPATCH2L E2F3 LIN54 PPIL2 PNKD FBXL4 KDELR2 TMEM39B STRN3 CDK5RAP2 STARD4 IGHMBP2 YEATS2 C2CD3 KLHL9 SERINC1 DSP ADK KDM1A DYNC1LI1 ABCF1 HERC6 TMEM59 ARHGAP35 CCL3 TIMM17A DENND4B DCAF10 RNF19A RANBP9 PRR14L FSD1L TMEM131 RAB14 RAB9A OMA1 ACKR3 RABGGTA UVRAG AVL9 TBX6 ELL2 PRMT3 MYO1E PUS10 GTF2A1 CDKN2AIP DAPP1 DST COQ2 POLR1D KIF5B PHF13 PLAG1 PANK3 CTBS PKM ZNF383 CHAMP1 PLEK WDR36 SFXN1 IREB2 ENTPD1 CLASP1 DNAH9 DLG1 PPA2 FRYL CTNND1 CAPRIN1 KLF10 UPF2 PHACTR2 VANGL1 MYH3 KDELR1 MSH6 DYRK1A CAPNS1 NASP TGIF2 AP1G2 VDAC3 RAB2A PIK3R3 ATP5MC3 ANKRD28 AKT2 WARS1 ALMS1 TECR BIRC6 CD46 BST2 GPHN FAR1 MOB3A CSNK2B DLGAP5 SACK1D NUSAP1 ZBTB44 ACTR6 KAT6A CUX1 INTS8 TOGARAM1 LIPT1 RNF213 CKAP2 SLC39A9 RICTOR SLMAP APPL1 TFG ZNF292 USF3 TMEM50A RAB21 DERL1 CWC22 IDI1 ATL3 PIKFYVE ARAP2 TCP1 RLF XPO5 COPB1 TTI1 MAT2B ATP1A1 MAP3K13 UBE2J1 DGKH TUBA1C DUSP5 TRRAP UAP1 LGR4 KARS1 TBC1D23 GLUD1 MPLKIP PRPF8 ANKRD11 TSLIG2 HNRNPH1 PTPN12 ADD1 SRRM1 ZNF622 TUBGCP4 NDUFA1 FNBP1 CTDSPL2 PDE6C FBXO5 DRAM2 ATP5F1C P2RX4 RBL1 FNIP1 CAND1 RASSF3 CRTC2 GOLPH3L CHD7 ZMYM2 AGFG1 LYSMD3 PTPN22 H3C4 SESN1 TMEM208 MYH10 USP38 SIK1 DDHD1 CD83 AP1M1 TMC6 SCFD1 SNX2 TCP11L2 ANKRA2 DDX24 XPO6 ZNF460 TNNI3 ORMDL3 PHF12 BMAL1 TLR1 ANKIB1 SNX1 SH2D3C UBQLN2 CELF1 ADNP DRICH1 DPP4 TNKS PIGM AHSA1 RPP14 TAOK1 BRD2 DENND5B FCHSD2 KRR1 ABCD3 FKBP4 KIF18A GOLGA2 YAE1 ATP5F1B LCP1 SLC38A1 C2orf15 PROSER1 IER3 TDP1 TRAF6 CCND2 CLP1 CSDE1 GATAD1 SRSF11 BCLAF3 GYG1 HSPA13 CCDC18 PPP1CA DUSP11 PDXDC1 LRP6 SEC61A1 CMC2 RPP30 RNF111 UBE4A RGL1 PATL1 GPR65 PIAS1 NAP1L1 HEATR1 ZNF543 C5orf24 CAT PLXNC1 PLK1 ERCC4 MBNL1 SMC4 MDM2 DOCK7 YES1 MINDY2 IDS AP3M1 LMBRD2 SND1 STK3 FBXL5 FMNL3 ATP6V1C1 ZFP62 PARP1 TXNDC11 PDS5A ARV1 RFWD3 SLC25A39 NEK9 BBS7 STK4 CTR9 SP1 UCP2 TNIK ZNF652 C14orf119 YIPF1 FBXL3 TCF12 RAB3IP FBN1 COMMD8 PPARGC1B CXXC1 VPS4B CASK GMPPA ARHGAP11A JMJD1C MAML1 CLIC1 TNF ABL2 INO80D DYNC1LI2 CPOX UFSP2 SLC39A6 EP300 FHIP2A CSE1L DCK GDI2 TPRKB ERMARD VIM TGM6 TCF3 PIK3R6 SLC31A1 ANAPC2 MORC2 AKIRIN1 AZIN1 BBX PCM1 RBBP6 AFTPH CYB5R4 SLC1A1 INTS14 ATOSA MAP2K3 SOX5 G6PD BRIP1 SF3B3 CYRIB HLA-DQA1 ZNF845 IFITM1 RPN2 CNOT11 MED14 POLR1C FKBP11 SLC25A32 ZFP91 PAWR DCPH1 ZMIZ2 ASH1L ERH PPME1 MCUR1 NOTCH2 ATP5F1A ARPC1A TFB1M BTN3A3 CUL1 MTMR2 TAGAP ST6GALNAC4 UTP20 CHEK1 ELOA OSGEPL1 CEP350 TARDBP AGO2 EPC2 SEC23A CTSC SENP5 MRPL49 NIPSNAP3B MRPS5 NFXL1 PIGW DCAF8 TGFBRAP1 DIP2B PSMB9 GPR180 IFT38 LONP2 FBXO8 NOL4L NUP58 ARHGAP5 MBLAC2 TNNI3K R3HCC1L MAFK GID8 SGO2 CWF19L1 SLC25A11 BCL10 MRPL3 VPS33B GRSF1 TOPORS XPR1 NCOA6 ABI1 CDC50A CCL4 ZNF267 CD151 MYCBP2 LRRK1 NSDHL COIL KLHL28 DENND4A HECTD4 DDB2 LRRC47 FAM117A RPAP2 REEP3 ARL2 PHF2 RB1 CYFIP1 ZNF724 NNT MRPL17 NDUFA7 CARD8 USP47 LAMB1 AFF1 IQCF1 PRDM4 PKD2 DCP2 TADA2A CWC27 BTAF1 SMG8 TXNDC15 ABRAXAS2 HLA-DPA1 DMXL2 MAP3K5 CYFIP2 MGA EIF2B5 GFOD1 BUB1 TXNRD1 RYK MED19 GRN USO1 MTNAP1 NUP107 RAD23B HNRNPUL2 TOMM70 TOB1 HK2 SEMA7A EIF3A GNAI3 TTI2 DSCC1 VPS45 TMEM33 BTBD7 CSNK1E FASTKD2 GUCY1B1 ZDHHC21 MKNK2 MGLL THUMPD1 TIPARP ATM PDK3 METAP2 LIG4 ZBTB4 SRRM2 SAT2 RAB1A PPP2R2A RANBP6 TMED8 KDM1B LMTK2 KCTD13 TRIM33 PFN1 ETFA GSTP1 ZFR PHIP ACLY PTPRA DHX9 UBE3C DPP9 IRF2BP2 OSBP ATP7A C5orf22 E2F8 FAM174A RPRD2 COQ10B DDX1 TENT4A FANCC RIT1 BIRC2 PALD1 PSMB1 USP11 GCLM ACIN1 SOS1 GLCCI1 TNFAIP3 SCAF11 ILF3 RBM27 POLR2F MALT1 PPP1R13L ATG4C KYAT3 ZNF12 ZNF90 IRAK4 PBX3 LIN9 POLR2D KCMF1 FMR1 MTO1 USP4 SLC30A9 EIF3I NUP210 POLK CKAP5 CNOT4 SERBP1 SEC61G MFHAS1 H2BC18 OBI1 CTNNB1 BNIP3 CMTR2 SNX12 NF1 COL27A1 AUP1 PIK3R1 CD82 LTA MGRN1 CRKL NFKBIA INCENP PPP2R1B LRPPRC SARAF TAB2 TSC22D2 PTBP3 LPGAT1 PIK3C2A MOB1B PPP6C ERBIN AKIRIN2 CCT2 PLA1A MCMBP SCOC SETX DIAPH1 SLC17A5 GNL1 FBXO34 SCN10A MSL2 SNX14 FBXO38 USP42 NUP214 USP46 STMN1 HSP90B1 EIF2AK1 DIS3 LSM4 CDK6 FNDC3B FDPS TICAM1 LAPTM5 LRRC40 RPF1 HSPA9 MYO19 AHCY EPS15 ARID1A SH3TC1 CCT8 UBE2R2 TFRC CCAR1 PSMD6 CDC27 PRKAB2 OGFOD1 RACK1 ZNF644 ATPAF1 PLIN3 INPP5D LDB1 EEF2 ZNF721 SQSTM1 LAMTOR1 MLST8 CUL5 DCLRE1C GOLPH3 ANKRD26 DERL2 ARF5 STXBP5 CNOT6 RO60 AP3B1 MDGA2 C6orf120 RIPK2 CYB5D1 APOBEC3D USP1 IFI44L FMNL1 FAM216A MAGED1 ERAP1 ZNF664 RPL27 RNF38 RSPRY1 TIFA C6orf47 RBM26 ELF2 CHD1 SEC23B SNAP29 SKP2 RMC1 CAP1 PIGB APOBEC3B USP28 MINDY1 GPATCH8 SLC16A6 TDP2 ABHD17B TET1 NCAPD3 GANC PCK2 PRKD2 PALS1 SWAP70 ZNF493 ZNF24 KIAA0232 KIF3A MAN1A2 NHSL1 TMEM38A IL2RG RAB27A ZFAT RBM12 ZNF639 TALDO1 CEP63 MAP3K7 POLG SAMTOR RPN1 DTL NARS2 LYST NRBP1 MON2 PKD1 SNRPF KIF11 CD200R1 OPA1 MID1IP1 ZNF254 GNA14 DDHD2 MICOS10 YTHDF2 TNRC6A PKNOX1 INTS7 TKT ZNF451 PRKDC VPS54 SMARCC2 SLC19A2 SLPI MFN1 DDB1 SP110 PCCA UPF1 ASNS KRIT1 UBQLN1 MRPS9 TRAPPC1 MAST2 NDUFA12 LINS1 DNAJC7 TEFM NOCT TRIP12 ILK PLAGL2 RGS3 SLC39A8 ZNF680 HIPK1 RWDD1 EPM2AIP1 NUCLEOLIN PUM1 ZNF407 GTF3C2 ZNF600 TMEM179B LUC7L2 RCBTB2 TBC1D31 TAF5L CEP57 EIF2S1 FECH TMEM184C SLC35A5 ZFP36 ATP13A3 TRMT10C WDR33 SUPT16H FIRRM FEM1C SLAMF7 MED8 GOT2 YIF1B FZD6 PGK1 ZYG11B WIPF1 UBAP2L PSMD12 FAF2 PPP6R1 USPL1 POLA1 DNAI4 ZNF438 WDR3 MRPL2 RFX7 TRAF4 ARHGAP17 CD80 FASTKD1 SEC24D SPOP WBP1L POLE SRCAP MARF1 SLC35A1 PDIK1L VPS13C H1-4 DOLK FBRSL1 AP3D1 CLEC16A RABGAP1L TAF9 TM2D2 F8 CNIH1 KATNBL1 MTMR4 SASH3 QSER1 EPRS1 RNASEH2B RSBN1 R3HDM2 CLEC2B SEC31A NMT1 ZC3H12C COL6A5 FZR1 TMBIM6 STAT3 CD47 DSE ANKLE2 PSMB8 CRYZ RPA2 RPS6 MINK1 BEND4 CHD4 TMEM161B TNRC6C LMAN1 UBE2K USP45 SRF BTLA PIK3R5 GEMIN4 NAB1 ADPRH WASHC4 PBK ITPR2 TASOR2 RAB8B PSMB4 PREPL NRDC NIPA2 UTP4 EPG5 HASPIN AFF4 PWWP2A SYNRG RNF138 UHMK1 VPS35 IRF4 RNF168 EYA3 PSMA5 INTS3 HS2ST1 ZNF675 ST3GAL5 CD69 SP100 FUBP1 FOXK1 CDKN3 MAPKAP1 ATP6V1B2 NOL11 PLCG2 ALAS1 AP2A2 LRRC8D NPTN HNRNPC IDH3A VPS29 UBL7 FAM120A ELF1 SMARCA4 KDM5C MAP4 ZFP30 SKAP2 POU2AF1 SYVN1 IPO11 ZNF264 UBN2 SMAD2 PNRC1 NUP205 MCM9 H4C3 KPNB1 NDC1 GRINA TSPAN14 SMC3 SON POMP ATG2B CORO1A IPCEF1 IQGAP1 ARHGEF2 HIVEP2 PRELP PRMT9 MBTPS1 CTNNA1 DISP2 USP31 UBA6 TP63 CLDND1 NCOA2 TOP2B REL HSPA8 MCOLN2 GNPDA1 HIPK3 ZNF608 RPL30

Column: ppat.1002484.s012.xls-Table_S8-Table_S8_Previously_reported_miR-155_targets_identified_by_PAR-CLIP
Caption: 3′UTRs identified by PAR-CLIP were previously reported as potential miR-155 targets (Figure S2D and **Table S8**)  Previously reported miR-155 targets detected in PAR-CLIP. (XLS)  Click here for additional data file
Genes (130): IL17RB KBTBD2 HCFC2 ZNF652 ARL5B CSF2RB SMAD2 AICDA LCORL SERTAD2 IFT38 RNF213 PAK2 RFK CAP1 CPEB2 SLC71A1 LSM14A FCHSD2 DCUN1D2 SLC35F2 BET1 PTPRJ ZKSCAN5 MAP4K3 PDLIM5 SAR1A ETS1 HBP1 TP53INP1 SYVN1 WDFY1 SOCS5 CARHSP1 SCAMP1 IRF2BP2 RAPGEF2 MYB ATP6V1C1 WEE1 ARHGAP18 KRAS GPSM2 PLEKHB2 TPRKB ANKFY1 DYNC1LI2 BTN2A2 FOS TNRC6B RPS6KA3 PDCD4 TRIM32 SACM1L MAP3K14 PPP2CB JARID2 SLFN11 KAT6A FAM199X TAF5L VEZF1 DPY19L1 GALT DCTN4 PRKAR1A NARS1 ARL10 ZBTB7B GATM CFL2 MYO1E SUSD3 FHIP2A E2F2 GOT1 HERC4 SSH2 MIDN PICALM HMGCS1 ARL6IP5 SMAD5 NSD3 TBC1D20 ZFP36 GRSF1 ZNF805 CYP2U1 TWSG1 RCN2 SLC30A1 CARD11 LRRC59 CCNT2 CBR4 JADE1 MEX3C IGF2R HSDL1 XPNPEP1 KPNA1 RC3H2 DIPK2A RMC1 LRIF1 JCHAIN SLC35A1 INTS6 NHLRC2 GYG1 ATP6V1G1 TAB2 ZCCHC2 TWF1 TRIP13 BACH1 MTREX C5orf24 CDKN1B ABI2 DCUN1D3 MBNL3 BBS10 DUSP14 GNA13 TCF4 LHFPL2 ACTR10 TRUB1
